Paper: PMC7532109
Source: Rummagene, which extracts columns of genes from supplementary tables. Genes are given as human symbols even where the study used another organism, and not in the table's order.

Column: 13287_2020_Article_1944.nxml--Gene_name
Caption: by applying the gene list to a scatter plot with a fold-change level of **1**  The top 10 differentially expressed genes, which were upregulated in the MG-OKS cellsMG-parental vs MG-OKSKRT6ASPRR2AIGF2KRT6CNCF2CALB1LINC02582GJB4LINC00520KRT6B
Genes (8): CALB1 GJB4 IGF2 KRT6A KRT6B KRT6C NCF2 SPRR2A
